Gene lists read by software from the paper's tables and supplementary files (Rummagene). Names were converted to human gene symbols, whatever the organism studied; row order is not kept.

Genes (6): ACKR2, C2, C3, DIO2, DIO3, MAB21L3
Column: mmc3.xls-Mouse-Unnamed_30
Caption: and quality parameters (Figure S4). Individual hit information for each species is provided in **Data S2**  Data S2. tBLASTn Output for All Queried SpeciesEach species is provided in a separate sheet. Detailed information for each hit is provided, and hits remaining after each filtering criteria was applied are indicated in separate columns

Paper: PMC5363321
